Source: Rummagene, which extracts columns of genes from supplementary tables. Genes are given as human symbols even where the study used another organism, and not in the table's order.

Genes (22): USP40 CYLD USP15 SMURF2 MDM2 STUB1 USP7 MIB1 MARCHF2 CHFR TRIM40 MARCHF5 TRAF6 KRT5 ZUP1 TRIM47 FBXO32 UBE2N WWP2 UFL1 PDZRN3 TNFAIP3
Column: v1.xml-Table_1-Regulator

Paper: PMC13680752
